Paper: PMC13571622
Source: Rummagene, which extracts columns of genes from supplementary tables. Genes are given as human symbols even where the study used another organism, and not in the table's order.

Column: v1.xml-Table_3-Code
Genes (5): MAB21L3 ACKR2 CENPX UBA7 DIO2
